Paper: PMC11645289 (part 1 of 2)
Source: Rummagene, which extracts columns of genes from supplementary tables. Genes are given as human symbols even where the study used another organism, and not in the table's order.

Column: 43587_2024_756_MOESM4_ESM.xlsx-Stim-Ind-Gene_human
Genes (1298): CLDN16, EPHB4, XAB2, MEI1, CAMK4, ATP6V1F, ACAD10, PHETA1, EME2, AMOTL2, GDNF, ASXL1, ANGEL2, DYNLT3, AOC2, TAOK2, TSPAN13, AKAP5, ADCY3, MAB21L1, PARN, GLI4, SFXN2, CENPT, FOCAD, OCRL, KCNC3, MIGA1, KRAS, CTSS, RNF138, NPEPPS, EMC7, BRSK1, TMCO6, KAZALD1, CCDC8, NALF1, C3, SLC2A5, MIIP, PLK3, RUNDC1, TNS2, TMEM87B, NCK2, HOXA6, TANGO2, DPAGT1, PITPNA, MYOZ2, PTPMT1, KHDC4, COMMD2, TRPV2, ARSL, RMDN3, DHX32, DLG3, POFUT2, MMRN2, FBN2, AHCYL2, CPM, VPS18, MRPL34, NAA30, C2orf66, NIPSNAP2, SCD, MTFR1L, SENP2, CAVIN3, TGFBR3L, MAP3K7, C4orf46, PDE12, LAMTOR2, CEP72, NGRN, TMEM65, THG1L, EPHB6, ATP1A3, VPS37A, HIC1, TNRC6C, SNX18, HMGCL, UPP1, IL18BP, PRIMPOL, IBA57, ELP4, MAT2B, NPLOC4, ADTRP, SSR3, FAM111A, MARCKS, MRPS30, RHBDF2, PLEKHA4, MFN2, RABGGTA, SCLY, PRDX2, NNT, ZDHHC18, POLRMT, CMPK1, PLPP3, PCDHGA9, CSNK1D, CYB561A3, SBDS, NECAP1, SKP1, NTN1, FZD8, RSBN1L, FBXO43, CASP8AP2, IPO13, ICE2, NDRG1, THOC6, ZNF428, SORBS3, XKR5, OCLN, BNIP2, STX16, TSPYL2, KIAA1958, CEP162, TMTC4, CHM, HBEGF, SMG8, FAM133B, EFCAB5, FREM3, CLPTM1, NUDT13, NEMP2, PCYT1A, PRDM5, NCF2, PACC1, TLL2, GRK4, SMIM26, MIA2, CELSR1, HACE1, TAB1, TET1, CD163L1, KCNJ8, HMSD, VSIG10, WDR26, PTGER2, TM9SF1, COX14, CERS2, TSEN34, PHC1, BCL2L2-PABPN1, SLC25A39, DNAJB1, TMPRSS7, AKAP10, RAD51D, USP28, CDC23, WASF2, AGPAT1, RHNO1, DUSP26, BCL9, SPRED3, SLC16A3, FANCF, PSG6, CYB561, TM9SF3, TMEM41A, POC5, MAMSTR, MTDH, FSCN1, EMC3, SLC25A20, CALY, SAMTOR, STK33, KAT6A, FCHSD1, MT-ND4, FAM177A1, CPEB4, BRF2, CCDC97, BPNT2, SNX25, ZNF432, SLC35E4, RBMS3, KCTD3, AMBRA1, PPP3CC, TMEM200B, SAMD8, EXOSC8, ZBTB26, XIAP, TIA1, CDKAL1, LPIN2, SRR, LCTL, ATP23, ZNF280B, TAF1C, RAB11FIP5, NUDT11, TUSC2, SIVA1, SLC25A51, MRGPRX3, BICD2, CMAS, MAPK9, APLP2, ZNF618, SEPTIN4, ACP6, GCNA, LASP1, RABIF, RBBP4, RPN1, LBR, TIPARP, APLP1, CTSZ, BRAP, ZNF273, DCLRE1C, TBC1D32, EIF3E, RER1, CEP78, MCRIP2, RDH16, UBR3, PPFIBP1, HIPK3, ATG9A, KAT7, OGG1, SCAF1, GTF2H2, SMG9, CSRNP2, METTL21A, S100A3, ARFGEF3, DDRGK1, ARF3, CSNK1A1, PPP2R2A, ZNF268, BCL2, DNAL1, PTPN1, CTNNA1, CHRDL1, ARFGAP2, C2CD5, RAB27A, MT1M, ZNF619, ARID1B, DUS3L, TRIM23, RNF139, CPNE3, FERMT2, EDEM3, TANGO6, GARRE1, PPIL2, ODR4, FGF2, RAB21, NAALADL1, UPF3B, CCDC62, MIEF1, SRSF5, ACADVL, HELQ, TNFSF15, DAB1, PROSER1, TOR1A, UBE2W, RNF144A, ARHGAP35, RNF224, PLOD2, TMEM220, LRRC61, DMC1, ATG2A, ELP1, PTBP2, RPL36A, MARCHF5, TCFL5, SMAD1, ATP2C1, NGDN, IFT52, IRAK2, ACAD8, EIF4G3, JADE1, SMIM3, LARP6, TOMM7, ZC3H3, RAI14, GMIP, SLC22A14, PUDP, EXT2, CELF5, GLTP, LSMEM1, LIPE, CCDC12, LIX1L, SF1, CDKL5, EFNB3, UIMC1, MXRA8, PRKCD, H3-3A, TMEM119, FANCC, DZIP3, CCR7, ALKBH6, RBM15B, SLC9A1, HEATR6, HK2, CAMK2B, MT-ND5, LDAH, LIAS, SLC25A30, WDR70, BUD23, PARD6A, GET1, MT2A, CHMP5, ZNF875, ILRUN, ABHD13, DFFB, NOL3, AK1, GTF2H2C, NOD1, PCIF1, SH2B2, SMIM13, LYPD6, MTPN, METAP1D, GDI1, VCF1, DGKQ, ADIPOR1, ACSM4, HMG20A, UVRAG, RPL21, TREM1, ARL8B, IL12A, GPSM2, SMO, MEOX1, ZDHHC5, PRDM6, SLC2A8, GALNT1, LRRC4B, FAM3A, STC1, RGS12, LIG4, TMEM18, CDC42EP1, KATNAL1, NUBPL, NFXL1, SOWAHB, BCAP31, RAB11A, BECN1, CHST12, TOM1, SNX30, NHSL1, ZNF480, SPATA6, FHL3, TUT4, SAMD10, ARHGAP42, NAALAD2, DGAT2, TSPYL1, MINAR1, ILKAP, SPECC1, LPAR4, GBE1, LDB2, ATOSB, ATL3, GLB1, STUB1, BPGM, NTHL1, IFT88, CDC50A, NOSTRIN, IFNAR2, GPR157, URGCP, DDA1, TRO, GAD1, DNASE1L1, RAB3IP, ZNF140, PTMS, DESI1, SMARCE1, MAP2K6, ANKRD28, TRDMT1, WDR35, MID1, RGPD8, SIRPA, CIAO1, ZC2HC1A, NPRL2, GRIPAP1, ARID5B, ARHGAP32, NFIA, ZNF552, PDS5B, TNFRSF10D, TBC1D24, PIK3C3, SELENOK, IFI16, HTR2A, WDR45B, OST4, C1QL3, ZNF586, SLFN11, GIPC3, ATG4B, ZNF519, RUBCN, KAT5, NSRP1, NAPRT, NDUFA3, ATP1B3, BCKDHB, PECAM1, TOLLIP, PTN, ADGRA2, TRIM8, CD37, MBOAT7, DNAJC6, PCNP, SEC11C, ZNF28, RBFOX2, RBFA, BOD1, H3C2, VPS53, SRBD1, SERPINE1, ERO1A, GPR19, NCKIPSD, SLC29A1, KRTAP2-3, ICE1, TCP11L1, HDDC2, CPS1, BTRC, WBP4, SLC27A4, PLOD1, GRTP1, PTDSS1, FKBP2, F2R, C22orf15, PINK1, ITGA3, ETAA1, PJA2, HSDL1, CEP57, SRSF6, CCDC71, SOD2, MN1, SPTLC3, NADK, TMTC3, TIGAR, DPYSL3, CALU, HMCN1, CPTP, DNAJC3, MT-ND2, HMCN2, TTC13, TADA1, TNIP1, FBXO17, IDH2, SNRNP27, COX20, AMN1, SLC12A6, PMM2, ZNF329, ERBIN, TMED2, KDM8, GFPT1, TMEM131, MTM1, AGAP9, OAT, NR2C2, FAM174A, ZNF184, NECAB1, TACR2, TRAK2, ROR2, ZBTB43, UBE2Z, SP1, FBXO9, AGPAT3, CTDSP2, MOV10, ZNF660, SDCBP2, PCDHGA6, MEX3B, ERN1, SELENOT, SETD3, PABPC5, FBXW5, GM2A, BTN2A1, PLEKHG2, MICALL2, ITGB5, TTYH2, HMGN4, GSTM4, FMR1, MEIS1, MT-CO3, TNS4, NUMB, SCAMP1, POFUT1, PEX19, SRF, IFT81, RUMY2, ATP6V1E1, ST6GALNAC4, UBE2G2, C8orf88, RORA, SEC24D, ING3, CD177, CASP8, TNRC6A, MFF, ABCF3, TMEM177, MRS2, EAF1, TADA3, TCF4, IRS1, ZNF587, SKIC2, GRIN2A, SLC6A8, QRSL1, GMCL1, NLE1, PI16, HNRNPDL, HECW2, CEP41, GDF11, ZNF816, INPP1, KIAA1671, CNN2, MCOLN1, CLCN3, CREB3L4, ERMN, SUSD6, PCF11, ARHGEF17, DPCD, RRN3, CDKL1, FKRP, DHRS4L2, HM13, ZNF512, HSF2, WDR44, FUZ, NID2, SPRYD3, RBAK, PLD6, C22orf23, SLC31A2, MOSPD2, SHANK3, WASF1, PSG1, ATP6V1H, SFXN4, TMEM38B, DCLRE1A, TFAP4, CXXC1, PLXNA3, ADCY10, ZNF93, PEPD, USP22, SH3PXD2A, PLEKHB2, SPIN4, ZBTB24, CASKIN1, P4HA2, PTPRZ1, KCNH6, SETD1B, PLEKHG3, SACK1H, SCARB1, CA7, GYS1, SCN3B, NKIRAS1, XYLT2, OAZ1, PAXX, NOMO2, HAAO, OLFML3, SNCAIP, ERP44, SCOC, C1QL1, TIGD2, SETDB1, RNF20, TMCO1, OAZ3, ZNF311, USP38, C18orf21, KATNIP, COG4, KIAA1549, FLNA, SAT1, TEAD2, TMED3, MAP1LC3B2, DLGAP4, ISCA1, RBM18, MAP10, H3C8, STX4, ACTR5, DAD1, C14orf93, CCNE1, KRT34, CD44, DYNLT4, AP1S1, ZNF501, RPL9, BCAM, NR1H3, SMARCD1, GCKR, C2orf72, ATF6, SUFU, TDRKH, KY, ZNF484, ABRAXAS1, LHX4, ADGRE5, CADPS2, ZNF695, ZNF423, SRPRB, ZFAND2A, DOCK11, TOR2A, SLFN13, JADE3, HAPSTR1, LCE2A, DNAJC16, SLC66A1, HDAC4, FAM219A, R3HCC1, CRYL1, ZRSR2, MACROH2A2, MLLT11, POGK, JKAMP, POLN, TMED7, PCOLCE, RANBP3, DNAJC22, LPCAT2, POGLUT1, TSPAN18, ZFR, TMEM179B, ALAS1, SYT5, C3orf70, LAMA2, APMAP, PADI2, STK11IP, SOX12, TNRC18, TMEM92, STAG1, ZMYM4, WDR47, CHCHD5, RPS9, SPG7, BTBD10, NUDT19, ANKRD42, HYAL2, CCDC89, NUDCD3, NFE2L3, TSPAN1, IFNGR1, TMEM151A, APBA3, DHRS4, ARL9, LGALS8, AMPD3, MRPS14, PTPRR, ADCY6, MED13L, UQCC3, EHMT1, SKP2, FAM162A, ZYX, CREB3, HS2ST1, SETD2, TET2, ZNF791, RBMXL1, ATP6V1G1, ADPGK, ZBTB7A, SPTBN2, CHPF2, EPC1, ERCC6L2, SOX11, NPAS4, MAN1B1, MAN2A2, CGRRF1, IFNGR2, SPATS2L, NOMO1, SUCO, PLRG1, PRR7, ZNF726, WDR82, ZBTB12, THAP12, TMEM245, ATN1, NCBP3, STARD9, DGKA, CSGALNACT2, RNASEH2B, XIRP2, ADAM28, SLC6A13, ARFRP1, TRAF3, PSMG2, LRRC34, SNPH, RALGDS, POMGNT1, LSM8, NSD1, PIM2, IREB2, CCDC107, AUTS2, PTPRO, GLA, PLAT, XDH, ZNF782, ZNHIT1, BAHCC1, TENT5B, RAB3B, CITED4, PTPN11, UBE2I, MEX3A, RTCA, ZNF692, SLC2A13, SREK1, ARL13B, PLP1, ZNF33B, GSTM5, TMEM147, ATP13A2, FIZ1, ZC3H4, CSRP2, PRPH2, CISH, CCDC47, ZRANB3, TMX2, BCL2L1, CCND1, ATOX1, CFAP298, NIPA2, ZNF3, ANO10, ATP6V0B, SLC25A43, ASCC1, MED12, NME6, ELF4, DET1, MAML1, TM9SF2, PARD6B, MAGI3, KIF1C, RAB18, NSUN3, FNDC4, SLU7, MAFF, CLTB, SMG7, HADHB, GAMT, ZNF610, RAB3A, RPS12, DNAAF1, PFKM, ZNF180, TRIP6, ARL13A, CDADC1, MINPP1, TRAPPC6B, C5orf46, IFT54, TOR1AIP2, TMEM167A, PRAF2, G3BP2, PPP2R5E, DERA, ADGRV1, VAT1L, SEPTIN6, SKIDA1, SHTN1, MT1G, ZSCAN23, SLCO3A1, PPP1R12C, PDE6D, APCDD1, ZNF830, PCMT1, PTGIR, SRRM3, RAP2B, PAXIP1, AKR1B1, CERS5, H3C3, CRACR2A, NEIL2, BLTP2, BRK1, ZNF214, DCTN6, SERPINH1, GMDS, MTMR4, BICRA, TXNDC11, LENG1, DTNBP1, ISY1, MT-ND4L, CDC16, HKDC1, CSF2, FUNDC2, UBA5, THOC1, ITFG2, TMEM236, MCFD2, UQCC2, NFYC, ARMC5, ABCA13, NFYB, TOX, TADA2B, COQ10B, NMNAT2, LSM7, FIG4, GPR176, NAA16, C9orf78, SLC35E1, PGAP6, ANKRD50, MARCHF1, MAP4K2, FADS2, RTL3, CPXM1, AUP1, PEMT, RNF19B, INTS7, ZNF691, ZNF280D, DDX19B, ARHGAP17, SNRNP70, SLC25A4, YJU2, MYH2, ZNF426, LMLN, RAB22A, TLCD1, EFCAB7, SETMAR, APOC1, MUTYH, PEX7, NPTN, GALR2, ACER2, MT-CYB, FAAP24, CLEC14A, ADH5, PRDM12, SENP5, NT5C, ZNF597, TRMT5, CFAP96, ZNF239, SF3A2, N4BP2, IL1RAP, PLA2G15, GOLIM4, DNAJC5, MYLK2, BCL2L2, TFAP2C, ZNF74, FOLR3, TRIM24, SRSF10, TULP3, IRAK1BP1, KLF2, MED20, ZFYVE27, SDHAF4, SEC24B, CNIH3, CTBP2, LEMD3, OSBPL7, EREG, RUNDC3B, NUDT22, KTN1, G6PD, ZNF407, CDH11, TOR4A, ALG10, NCDN, FAM234B, CNIH1, ABCB1, GPR68, LGALS9, SCAF8, TRIM29, FRMD8, VKORC1, SFSWAP, PPWD1, MSL2, KIF3B, UTRN, CPD, SPCS1, PATZ1, CEBPZOS, BCAP29, CCDC91, UCHL3, ZNF22, UFM1, WARS2, SNIP1, RPUSD2, ACBD7, SIKE1, BEST3, MTCL1, AMPH, CNTLN, METTL18, B4GALNT2, DDB1, TOR1B, PDHX, HDAC7, IGF2R, LTO1, PPFIA1, NMI, DYNC1LI2, RIBC2, ANXA2R, ALKBH8, LSM6, ST3GAL3, ALOX15B, TEAD1, TSHZ1, ATRN, BTBD7, COG1, ATG4A, PKDCC, MRPL41, DBR1, LEMD2, TTC7B, TDRD3, CALML6, CCDC68, RNF121, ARF5, ACOT2, COXFA4L3, SMURF2, MAP3K14, ATAD2B, PIGG, NAA10, ERVMER34-1, ANGPTL4, NIPA1, C2CD2L, PAFAH1B2, VPS35L, B3GALT2, ARHGAP33, MED16, PDPK1, ZFHX4, DCHS2, TGOLN2, SPATA7, SLC20A1, GBA1, KIAA2013, ZDHHC21, ARHGDIG, SRP14, IRF2, TNFRSF19, ENC1, PPP2CB, SCYL1, SETD7, SENP7, ARID2, WWP1, RGMA, ENGASE, C1GALT1, HAGHL, ZBED5, MLLT10, HRCT1, EML2, CHMP4B, BCL10, SHPRH, COQ4, B4GALT7, RNF181, UBE2Q1, ZNF507, STN1, TWIST1, PRDM1, GPR162, IKBKG, DPH5, NOX5, NAPA, ACRV1, OLAH, TGFB1I1, PXK, INTS12, ZNF551, DKK2, ZNF711, PRSS23, ABHD6, PRPF38B, CDH4, LRP12, PDLIM4, ZNF678, CREBBP, TRPM8, TRPC3, BNC2, NFKBIE, EYA2, XIRP1, EPOP, SCAMP3, MKS1, EGFL7, SLC33A2, GFER, KCNJ15, P2RX5, ZNF518A, ZNF414, RASL11B, PROSER2, NDUFA1, FAM3C, FBXW11, ANAPC4, SAXO6, RAB42, RCOR2, MYNN, PPP6R2, CCDC9B, THEM5, KLC1, TPM4, MBTPS2, PHF14, AKIRIN1, AR, EPGN, C9orf50, ECM1, RAB7A, PSG2, MRTFB, CDC42BPB, TMEM68, DZIP1L, RBM23, RFXAP, USP6NL, SLC10A3, TAF13, HEPHL1, GUCY1B1, RGMB, MT3, FARS2, CENPC, COG6, CGGBP1, TRAPPC3, MDK, SDF2, EDNRA, FICD, EXOC8, PCM1

Column: 43587_2024_756_MOESM4_ESM.xlsx-Replicative-Gene_human
Genes (1689): TRPM2, SUCLG2, PSKH1, NAP1L1, SMAD6, MIS18BP1, POLG2, SCARA3, GADD45GIP1, SMAD9, EIF5AL1, RDH10, UBE2C, CDKL4, ERFE, DNAJC3, GLRB, DIS3L2, DCUN1D3, HNRNPA3, ATP11C, MAFK, TCF19, NASP, CCNB1, FLII, SART3, SPIN1, RNASEH2A, TARDBP, KLF6, SFXN4, CDKN3, PSG11, LZTR1, AGRN, KDM4B, UPF3B, NEFH, RELA, YIPF4, ZNF691, GLE1, CARHSP1, STAP2, MAFG, EBPL, SPC24, TAF6, P3H3, GTF2H3, RNF113A, TAX1BP1, CBX4, VEGFD, PITX2, HLA-G, NAALADL1, THTPA, SLC31A1, MGST2, EME1, PBRM1, DDB2, TAS2R10, MXD1, SZRD1, DHX35, POLE, ATP6AP2, CBX2, XXYLT1, ZBTB46, TTI1, LANCL2, DUOX1, CLSPN, CDCA3, TIMELESS, GTF2H2C, HLA-A, SUMO2, PPP4R1, FAM186A, CENPE, ZWINT, SELENOM, CENPA, CENPI, OR5B12, PSIP1, RBM42, FBXO5, WDR76, SMC6, TOP2A, MRPL28, EVI5, CPNE8, MPP1, LMNB2, DAP, MAGOH, KCTD14, CHST15, TMEM184B, HSD17B14, DTYMK, POC1A, CMSS1, MAP7D3, SYS1, NUP160, NEK2, CKAP2, TLCD1, HSD17B1, ERO1B, PER2, ANKRD46, PTPRO, UBL3, TSC22D1, CHMP4B, SNRPA, ZNF79, NUDT9, CPNE4, YIPF3, CC2D2A, USP53, RHBDF1, TNFRSF10B, OLFML2B, DHRS7, KLHL36, ZNF726, TAP1, MOGS, ITPA, ARID2, OSBPL2, SERINC3, RPL36A, DBF4B, BTN2A2, AURKA, SLC25A18, ZER1, TSPYL1, DISP1, IFT122, NIT2, GSN, ZNF2, AKAP7, FNBP4, QPCTL, IK, H3C8, E2F8, HMGB1, SIL1, CDC6, ZNF74, NFIL3, MZF1, POLR2E, CDCA8, GPBP1L1, ZNF214, CHML, MELK, C3orf62, NELFA, GIPC3, TACC3, MRPL11, DORIP1, MYH2, MND1, PORCN, RPL9, SRSF2, SREK1, ATP6V0A4, PFAS, ZNF563, SHANK1, ECI2, PRMT7, IER5L, PDRG1, MUTYH, CLDN16, TGM1, PTMA, HOXC4, MDM2, FOXM1, RPUSD3, SCYL2, WDHD1, NPDC1, BBLN, PRPF8, SLC39A13, CACYBP, MCM10, PI16, FANCB, NAT9, INHBB, TRIM33, THOC1, FANCL, DLGAP5, SCAMP2, SMC3, MRPS31, PCCA, COQ3, RFC3, TCEANC2, DHRS12, JPT1, SASH1, TMEM39A, SERPINB9, SLC2A4RG, GRIA2, ERLEC1, DDX11, MAD2L1, SLC22A14, TAF9B, FARS2, WDR45, RWDD1, ALG10, EDNRB, APOBEC3B, MARCKSL1, EID2, GALR2, KLHL28, HLA-DPB1, DUSP26, ZNF285, HS6ST1, DDX39A, PBX1, CENPU, PTDSS2, SLF2, POLQ, UBE2T, CD46, ADISSP, CD320, MYO9A, MTIF2, ANP32B, CDKN1A, TOP2B, BORA, ERVMER34-1, CCSER2, CPSF6, ADSL, DROSHA, ZNF891, SPTLC2, ZNF347, KL, GINS1, HSBP1, PTTG1, TMBIM1, MSH3, ACRV1, KIF23, RNF121, PIF1, PIP4K2A, CCNB2, NCAPD2, MINDY3, KDSR, ZNF503, BACH1, CDC7, PKMYT1, KIF2C, LMNB1, ODF2L, NOAZFP, ACTB, PLBD2, ZDHHC9, ARMC6, INPP5D, SYNE2, CEP192, PXMP2, HADH, HTR1B, FANCA, SCAMP4, PATL1, KCNAB2, TEAD4, MYBL2, ABCA2, DHRS1, GGPS1, GABARAPL2, TJP3, EZH2, FAM120B, CHTF18, TERF2IP, SHMT1, CDC25B, IRF6, PRPF19, PLK4, RIC1, NRBF2, ADCY7, RIOK3, ZNF536, METTL5, ATAD5, DCPS, TTF2, PLA2G4C, HNRNPK, E2F2, CIP2A, TUBB, WDCP, CHAF1A, IPMK, CCNDBP1, CDC5L, KIF18B, PSRC1, SEC24D, FABP2, KNSTRN, UBE2F, CGREF1, SLC9D1, TVP23B, CHP1, FAM185A, SPAG9, HYAL2, C1orf53, LRPAP1, SNRPN, FAM8A1, SUCLG1, TMEM185B, ARSI, SMG5, ACTN4, RBM12, TRA2B, CLSTN2, ARHGEF4, GLI2, DERL1, SLF1, FANCG, PDSS1, C19orf12, SPR, TXK, LEKR1, TEDC2, TMSB10, PDCL3, YIPF6, ADAM28, NIPBL, MRPS18B, WBP1L, OPTN, NUDT1, SMARCC1, KIF18A, TBC1D20, NUSAP1, IGFBP5, CBARP, SACK1D, ZNF777, ATOH8, BBC3, CDCA5, CLDN23, DSCC1, CASKIN1, POT1, HKDC1, WDR4, IL18, PMM2, POP1, TMEM59, PRKCA, SMAD3, UBE2I, NPM1, ATP5MC2, ENTREP3, TRIM6, CEP70, RNF212, PPP1CC, PTBP1, TMED4, PLD3, AQR, ACKR2, METTL15, UHRF2, NGRN, G2E3, C5orf15, STARD8, ANGEL1, DEDD2, SLC11A2, TAPT1, EIF2AK3, GGT5, PCBD1, CDC25C, RABAC1, TPX2, HLA-C, STRBP, UQCC3, CHID1, SAFB, VPS52, ADGRG1, FOXD4L1, ADAMTSL5, TMEM165, PADI2, GCDH, RAB40B, URGCP, IDS, TM9SF2, LYPD5, NUP107, MRPL1, ZNF100, ASF1B, CENPW, POLDIP3, CDK4, SLC41A2, POLA1, ZNFX1, EVI5L, DCK, CCNF, TRIP13, TNFSF18, ECE1, LRRCC1, ITPR3, ARHGAP21, DAGLB, MAX, MAN2A1, GRINA, PDGFC, HMCN2, ACTG1, DARS2, ID2, TOMM22, PAPPA2, FASTKD3, SPAG17, ATG13, SCAF4, ENPP2, STRN3, POLR1F, PAF1, MLST8, TM7SF3, MCM6, BRD9, PIGV, SLC25A45, SAXO6, COQ2, ARL8A, NOL9, SPINT2, HINT3, H2AC16, CTXN1, SCLT1, CWC25, LRRC40, KCTD11, MDN1, MIS18A, ORC1, BUB1B, MT1M, RAD51AP1, HIBCH, C7orf25, MAPRE3, HSPB8, TESMIN, TTC9, ALG2, RPS7, ZBTB47, LYRM1, SLC39A9, ZNF37A, MRPS9, OXCT1, GAD1, DNAJC1, CNTNAP3B, PAOX, KIF22, SLC2A8, ATXN7, MYL6B, TMED7, PCMTD1, ZNF816, APPL1, OAS2, IGIP, PEG10, SNF8, TM2D1, DNAJC6, KIAA0232, FIGNL1, TMEM236, NFIB, FUS, PGPEP1, GOLGA7, HAUS1, AMFR, GRK4, ZC3H11A, ZFP69, CKS1B, ETV5, ZFAND2A, ATAD1, TAPBP, CTNNAL1, TRAPPC13, DNAH3, SNX29, TAF1D, HSD11B1L, SLC41A1, AJM1, DYRK1B, AGAP6, CBR3, PCSK1N, RNMT, NLRP10, DLX2, C1QL3, SLTM, PPIH, NUAK2, WDR91, IPO11, TMEM41B, USP1, PCDH1, EDC3, ARHGAP11B, MYO1H, ORMDL1, TPRG1L, GMNN, GPAM, TRIM59, ANXA8L1, WDR45B, BOLA1, CATSPERE, DEK, AGO1, PTPRJ, EGLN1, TRAIP, IPO9, SF3A1, SMC2, C19orf18, MBTPS1, KLF12, SCML2, TCHP, HNRNPUL1, LDLRAD4, TTC27, LGMN, SRSF1, SLC71A2, EXO1, DNAAF5, NAPB, CDH6, HDAC1, CCP110, CALM3, RBBP7, PPP2R5E, NDUFAF8, CIT, FAM199X, FBXL5, CD63, SENP1, FBXL8, MIMS2, GINS2, SKA2, WHR1, RBM26, TROAP, CDK5RAP2, TENM3, ATP6V0A1, DCTPP1, LMBR1, IQSEC2, RPN2, ZDHHC24, RPL5, FAM174B, DNA2, SLC4A11, SLC46A1, ATP6V1A, MISO1, PDE3B, HMGN2, C1orf216, WNT9A, DNAJB9, RPUSD4, GABPB1, UBFD1, MBNL1, KIF20B, RRAS, TMEM115, EEF1A2, DLK2, INTS4, ZNF423, PI4K2A, ZNF654, SOX8, CALCOCO1, RAB5A, FANCI, SERGEF, MEIS2, PARD6A, NPAS2, DPF2, NTRK3, PCNP, TMPO, FBXO11, CCHCR1, RNF26, RAB4B, INCENP, SPATA18, PRIM1, SLC30A6, SMPD4, MICOS10, NUBP1, STAMBP, PLK1, HNRNPA2B1, JRK, ORMDL3, HNRNPD, ZNF440, CLCC1, ALYREF, STARD9, RRM2B, NELFE, CAMK2N1, GEN1, BECN1, MUC13, EIF3E, DPH7, NKIRAS2, FTO, VN1R1, GBX2, SF3B3, SLC75A1, KRT17, MXRA7, SPAG5, DEPDC1B, FBXL16, H2AC4, GINM1, LRATD2, SLC50A1, HAUS4, NUP155, EEF2K, TEX2, RFC5, TFAP2E, NKTR, CFAP96, RPL26L1, NFKB2, ZRSR2, MRPL22, GATB, MCM7, CEP55, SYT3, ZDHHC14, MOAP1, OIP5, TAF1B, SAMTOR, TMCC1, RUSC2, KPNB1, TBC1D13, RNF144A, H2AZ2, HNRNPH3, RBFA, MEF2C, CCDC138, CCDC59, LMNA, ENGASE, CRYZ, COX7A1, KRT15, ZNF582, NEU1, AK3, FADS3, TSPAN7, ZNF300, NUP37, CAB39L, IRGQ, ZNF787, IFNAR1, BCLAF1, CERCAM, DNMBP, HELLS, CKAP2L, DUSP3, UNC119B, HIRIP3, TMEM62, KNOP1, NT5DC1, TTC3, SFT2D1, PARPBP, FLVCR2, ZNF668, PDIA5, UBR5, YIF1A, PRRX2, ZNF566, CDC20, TMEM167B, CRELD1, UBXN4, RETREG3, TMEM230, CENPK, TOP1MT, FBXO31, RRM1, SNRPB2, CHST7, LIN9, TK1, TRIM28, MCM3, TAMM41, SH3GLB1, RNF10, CDK1, USP33, NOL8, BSDC1, SMARCAD1, UHRF1, CENPM, LRRC57, EPHB6, ARHGDIG, ELOVL2, BRCA2, HNRNPL, OSTM1, TMEM219, ZNF354C, FKBP5, CRNKL1, H2AX, KCTD10, KLHDC1, ZNF136, APOC1, FAM111B, PBX3, DEAF1, RILPL1, ICAM5, CALML6, TMCO4, RAB27A, LIMD2, PADI3, MCUB, ESCO2, SLC35A3, GLRX5, CD55, MUL1, GUF1, PCLAF, POLR1H, SLX4IP, ZGRF1, TTK, CXCL12, MKI67, RGS14, SLC35A2, HLA-E, PCBD2, TUBB3, NEK3, MUS81, FNDC3B, ZNF234, CDIPT, FAM32A, CCDC18, HIP1, RDH16, ARSG, TWIST1, INPP5E, COPG2, BTBD2, RUMY1, ARL6IP1, LANCL3, GDE1, CDCA4, PI4KB, PRPF31, UBTF, VAPB, NLRC4, VAMP2, TMOD3, CGRRF1, SNRPE, TMEM17, RNF224, ZNF14, GSR, GOLM2, ATP6AP1, LDOC1, RBM14, CREBL2, RAB6B, GCNA, RBM27, EBLN2, APBA2, ALG5, TM7SF2, CORO1A, GRAMD2B, PAK1, GCFC2, ABHD15, CRISPLD2, SLC30A5, NFE2L1, POLD3, REEP3, OVGP1, PHF19, CELF5, RGPD8, LIN54, U2AF1, FYTTD1, RAB32, CNTRL, LEMD3, FOLR1, BATF3, ARHGEF39, MXD3, PPP1R36, FBXW7, CPM, ANKRD50, MRPL9, PRP4K, MROH1, KLHL7, ZNF45, ARV1, CEP72, ACOT11, ERMN, MASTL, PSEN1, IFITM10, HNRNPH1, TRMT9B, TUBA1B, DCST2, VKORC1L1, OST4, HGSNAT, SEPTIN3, TIPE1, MCM5, CHPF, CENPH, OAZ3, AK4, GRIN2A, KY, HNRNPUL2, SPESP1, ZNF385A, MRPS18C, KIF26B, PRPF6, TBC1D9B, ADCY10, NDUFA9, JAGN1, TOPBP1, SPC25, RNASET2, DENND10, CYB561A3, GTSE1, SNAI1, HNRNPU, CWC22, HHAT, NPAS3, SDF4, SLC5A12, BRAP, SESN2, ALMS1, SUPT4H1, SSR4, MYLK4, C1GALT1C1, ZNF667, TP53I13, NCAPH, CASP2, COLQ, TMEM63B, GRAMD4, NAPA, RNF13, MRPL45, BLM, TICRR, CDCA7, SNW1, MMS22L, SLC12A4, QRICH1, UNC13B, TNFRSF13C, ZFTRAF1, BLOC1S2, PLCB4, MYPOP, CDKN2C, TLL2, CEP152, ACAT1, RCBTB2, MED27, PPIL3, ZNF550, USP48, NEIL3, CCNA2, SNRPF, GNPTG, C21orf58, DES, CHIC2, ADAM17, TRIM29, TELO2, SOX13, CST3, BEST3, MYRIP, KHDRBS1, ZNF468, SYNGR2, RIDA, SACM1L, EXOSC9, ZC2HC1C, MAP1LC3B, PIP4P1, CCDC148, RASD2, PAXBP1, RAD54L, SHBG, ISCA1, LRP10, POSTN, DPF1, CDC37L1, NCOR1, NRXN1, POLR1D, MAZ, GPR137, RAB2B, MSH6, FPGS, DPP7, TSPAN3, UNC50, SPECC1L, PGM1, DYNC2I2, QTGAL, LMBRD2, NHSL2, TPCN1, GPR108, TMEM267, SLC2A6, CREB1, RNF215, RAD21, PEBP4, OPRD1, TACR1, RBL1, SPMAP2L, CNRIP1, SYT17, HNRNPA1, USP24, SKA3, ACYP2, PRTG, TEDC1, EVC2, CKAP5, SERF2, COMMD6, EVC, SLCO2A1, ACAN, GPR19, PPP1R16A, GJB5, ZC3H18, CDCA2, SLC22A17, ACSF3, BANF1, C18orf54, IKBKE, RACGAP1, MCM2, WIPI2, GAS2L3, MFSD11, COL8A1, FKBP14, TNFRSF10C, MOB3C, CCDC34, THRAP3, NR1H2, RPSA, HLA-B, TACO1, ZSWIM4, ERGIC3, ARHGAP11A, TMED10, ITGB3BP, RTN4RL2, RNF144B, EXOSC10, MATN2, TIGD6, PLPPR2, FXR1, ZNF354A, TPH2, SET, IGSF8, ASH2L, XPO1, ARL1, PIMREG, NDUFA12, PASK, TTC19, AMMECR1L, TATDN1, ITSN1, DDIAS, H3C2, ASMTL, MAML2, PTPN4, MCM4, NRM, NME3, PPT1, VPS16, TM9SF4, CHEK1, POGLUT3, LTAP1, GNS, SLC17A5, RNF11, DEGS1, UPF2, KIAA1191, CCR10, KIF11, TAF5L, GJA5, MTHFD1, TSHZ2, MAN2B1, CBX3, PARP1, CDH13, ZC3HC1, TUBG2, GDAP1, DCLRE1B, ZBTB7B, SLC33A1, BET1, MMP24OS, SSH1, SEC62, TMEM9B, LMF1, SUMO3, CENPQ, AURKB, TOR1AIP1, KIF20A, MRPL34, YAF2, SNAI2, PNPO, C19orf38, TMC7, UBC, EMC10, HNRNPF, SLC4A2, BUB1, TPBG, LMNTD2, H3C3, XPO4, TMEM217, CDYL, PSMD10, TARBP2, MARCHF7, EWSR1, GAR1, C18orf21, POLE2, CNTF, RFC4, DOCK6, PAFAH1B3, CBX5, SPATA2L, NRAS, ZNF251, MANEAL, SLC7A6OS, GORASP2, CHAF1B, CDT1, TRERF1, FMNL2, XRCC2, ARFIP1, ARHGEF37, CAMKK2, RPIA, FAIM2, NCAPG, IFT20, DNAAF8, SEZ6L2, OPA3, KNTC1, SPPL2A, MTFR2, PEMT, FANCM, PLS3, NCAPG2, KDM2A, NONO, ORC6, POLE4, PWWP2B, SYVN1, PHF1, CDH1, FAIM, DTL, GDF15, H2BC9, BHMT2, CCAR2, PLEKHM1, TMEM164, SLC6A13, SART1, ERGIC1, CEP57L1, PDHA1, PMPCB, ATP1A3, MSL3, TCF12, RUNDC3B, TMSB15A, MYOM1, AK9, SUPT20H, RASSF7, ADGRG6, REEP2, ZNF790, ZC3HAV1, NID1, SNX19, SOWAHB, B4GAT1, UBAP2L, ULBP1, SPRYD7, ENPEP, NR1D2, FIRRM, B3GNT2, VANGL1, SPOUT1, SLC39A7, DUSP4, BNIP2, ARID1B, HAGH, ADH6, SMCHD1, OXLD1, HJURP, ENAH, DEPDC5, C5, RMI2, PTPN2, DHX37, SYT5, HMMR, NDUFV1, PSEN2, BARD1, LRRC58, PIP4K2B, HCFC1, HMG20B, MNS1, RWDD2A, CTBS, TCOF1, POMT2, N4BP1, EML4, GPR107, SLC51B, ANLN, RAB6A, FREM3, ATP13A1, UBE4B, KIF4A, CTCF, SNRNP200, HNRNPLL, TMEM129, BCS1L, KLHL13, THPO, DBF4, ASPH, SMARCD2, MCRS1, HNRNPM, GTF2H2, MIOS, GLUL, CDC45, NMNAT1, IGFBP7, CPAP, KIF24, PTCD3, PSAP, HMGB2, SLC25A28, BRF2, SPOP, VIRMA, FES, ARRDC1, EHMT2, RFX1, ANKFN1, CEP128, STX16, ADO, RMI1, NMRK1, STMN1, DCLRE1C, ARHGAP19, MRPS27, TBCD, SFPQ, OAS1, GGCX, PBK, TSLIG3B, TMEM263, ERCC6L, NAXD, CCNE2, PRR11, GDPD1, RBM22, SAMD11, GTF3C3, ABCA3, CDC42EP4, MYL5, C8orf88, BIRC5, TPGS2, TGFBRAP1, MYSM1, TBC1D8B, TNFAIP1, FAM114A1, DNAJC18, ZWILCH, EIF3C, GLT8D1, SLC71A1, OCIAD1, TIAM2, RBMX, RIT1, ZMIZ2, RPP30, MYB, BSG, ZNF280B, MTERF1, KNL1, CKS2, THOC7, SRRT, NUP214, PCM1, MSH2, STIL, SNX5, ATP13A4, EMD, TMBIM6, DCTN6, SELENOF, CDC40, AKAP8L, SLC25A24, NEURL1B, CENPF, TPP2, CLN6, ADGRV1, SAPCD2, SARAF, ZNF280C, HMOX1, ENO3, JTB, PPP1R12A, BRCA1, ZYG11A, PHF3, PGBD4, CCDC62, HAUS8, KIF14, CENPO, NDUFA10, NCBP1, DEPDC1, RNF111, MPHOSPH9, EME2, AMOT, NCOA6, LARP7, NCAPH2, DOCK8, CLN8, B3GNT5, CCPG1, CYP26B1, CAD, HAP1, ID4, THADA, POGK, SLC36A1, POLR3GL, MYL12A, SUV39H1, TMEM198, DNMT1, PHLDA3, TNKS2, DNAJC17, MIB2, MRPL23, UBAC2, FAM241B, PPIP5K2, YTHDC1, CLDN1, KIAA1958, DUSP28, FBXL17, ASPM, HMGB3, HSD17B12, CMTM4, RPS2, C1orf52, ST7L, HSPBP1, NUP54, CEP135, SEMA6B, SHCBP1, ITGB1BP2, ARHGDIB, HNRNPR, NBL1, STXBP1, WDR62, FCF1, C11orf58, MARCHF2, SLC30A7, GREB1L, ALDH1A2, HMGXB4, SOCS2, DBNDD1, ELAPOR1, BRD8, RSPH3, DNAJB14, SRRM3, ANKRA2, TGFBR3L, SLC1A1, ESPL1, TJP2, RETSAT, SKA1, MTBP, PLA2G12A, DUSP8, GADD45A, VOPP1, CTSD, NUP153, NUCKS1, LRRC4B, FAM161A, FBL, C1orf122, FANCD2, GINS3, KIF15, JAM3, FN3K, NUP62, PPP2R5B, MICA, CDIN1, RAB8A, GLI4, SEPTIN6, BCL2L2-PABPN1, BRIP1, THAP2, SPA17, BCR, COMMD4, DHFR, TMEM170B, EMILIN2, PRPH2, ENTPD4, OSBP, FAF1, PPP1R3F, RNF14, SYDE1, BUD13, PRC1, MLLT1, ILF3, EIF4A2, KIFC1, SGO2, KATNIP, NOSTRIN, HPS3, NUF2, RCN1, PRTFDC1, RRM2, GPAT2, APEX1, CACNA2D3, IFT56, EP400, FEN1, SLC9A7, PRDX4, NAV2, EBF3, DCUN1D1, CYB5D2, CASP6, PECR, SGO1, PTPRZ1, SMARCB1, MCF2L2, BLMH, TMEM182, IGF2BP2, MMP15, XPNPEP2, VRK1, TMEM259, TMEM39B, ZBTB24, TEC, UTP14C, CNKSR3, RAB33B, TCERG1, ALDH16A1, CNOT2, DUT, A1BG, GID4, DAG1, HYLS1, NUDT21, SRSF3, SMU1, FGGY, IFT25, CHTOP, DZIP1, LYSMD2, CENPP, IQGAP3, ZBTB2, NQO1, CYSTM1, HSPA4L, REEP5, METTL21A, GPN2, HARS2, SLC15A4, HASPIN, PIGO, POU2F2, RBM3, SMC4, GLYCTK, RHBDD1, LIAS, MGAT4B, PRPF38A, ZNF570, KIF16B, FDXR, THOC2, NECAB1, MIIP, DNMT3B, USP20, CEP89, SGCB, NDC80, INPP5F
